Paper: PMC11069523
Gene lists read by software from the paper's tables and supplementary files (Rummagene). Names were converted to human gene symbols, whatever the organism studied; row order is not kept.

Column: 41419_2024_6679_MOESM1_ESM.pdf-5-ACD
Genes (29): BLOC1S6, AP3B1, AICDA, C1QC, BLNK, C1QA, AIRE, C4A, C3, C2, BLM, C4B, C1R, ACTN1, C1QB, AK2, ADA, B2M, ACTB, ATM, C1S, ADAM17, C5, BCL10, APOL1, BTK, ADAR, ACP5, AP3D1

Column: 41419_2024_6679_MOESM1_ESM.pdf-5-C6
Genes (29): CD79A, CCBE1, CD81, CD40, C7, CD247, CARD14, CD46, C9, CD19, CD3E, CASP8, C8B, CARD11, CD59, CD3D, CASP10, C8A, CDCA7, CD79B, CD40LG, CARD9, CD3G, C8G, CD70, CD244, CD27, CD8A, CEBPE

Column: 41419_2024_6679_MOESM1_ESM.pdf-5-CECR1_ADA2
Genes (29): CLPB, COPA, DCLRE1C, CSF2RB, DKC1, CR2, CFP, COLEC11, CTPS1, CFB, CFI, CSF3R, CFD, CFH, DNMT3B, ELANE, CXCR4, DOCK2, CFHR1, CYBA, CSF2RA, CYBB, CTSC, DCLRE1B, CIITA, CORO1A, DOCK8, CIB1, CTLA4

Column: 41419_2024_6679_MOESM1_ESM.pdf-5-ERBB2IP
Genes (27): FOXP3, GATA2, FASLG, IL10RA, FOXN1, FCN3, IFIH1, HAX1, IFNAR2, IKBKG, IKZF1, IGLL1, G6PD, FPR1, FAS, IL10, IKBKB, FERMT3, G6PC3, IFNGR1, IL10RB, HELLS, ICOS, IFNGR2, GFI1, GINS1, FADD

Column: 41419_2024_6679_MOESM1_ESM.pdf-5-IL12B
Genes (29): IL2RG, ITGB2, IL17F, IL12RB1, ISG15, IL17RA, IL1RN, JAK3, IL2RA, IRF7, IL23R, IL21, KRAS, IL7R, ITK, IRF4, IRAK4, IL12RB2, ITCH, IRF1, IL36RN, IL21R, INO80, IL17RC, IRF8, JAGN1, IRF3, IL18, ITGAX

Column: 41419_2024_6679_MOESM1_ESM.pdf-6-NFKBIA
Genes (28): RAC2, PSTPIP1, PARN, PSMB8, PTPRC, PLCG2, POLE, NHEJ1, PGM3, NLRC4, PNP, PCNA, PRKDC, PMS2, PIK3R1, NLRP3, PRKCD, PRF1, PIK3CD, NOP10, NHP2, NOD2, RAC1, NRAS, RAB27A, NLRP12, ORAI1, PTPN6

Column: 41419_2024_6679_MOESM1_ESM.pdf-6-RAG2
Genes (26): SAMHD1, RNF168, SH3BP2, RFXANK, SLC35C1, RNASEH2B, SLC29A3, SMARCAL1, RPSA, RHOH, SLC11A1, SBDS, RBCK1, SERPING1, RNASEH2A, SP110, RNASEL, RTEL1, RFXAP, RFX5, RNF31, SH2D1A, RIPK1, SHARPIN, RNASEH2C, RORC

Column: 41419_2024_6679_MOESM1_ESM.pdf-6-SPPL2A
Genes (26): TCN2, STK4, STIM1, THBD, STX11, TAP2, TICAM1, STAT1, STAT3, TCF3, TLR3, TGFBR1, STAT5B, TAPBP, TBK1, TAP1, TIFA, TMC6, STAT2, TERT, TFRC, TGFBR2, STXBP2, TBX1, TINF2, TADA2A

Column: 41419_2024_6679_MOESM1_ESM.pdf-6-TMEM173
Genes (28): TPP2, ZAP70, TNFAIP3, UNC119, TRNT1, SKIC3, UNG, XIAP, XRCC4, TREX1, WIPF1, TNFRSF1A, TYK2, USB1, WAS, TTC7A, VPS13B, TRAF3IP2, TNFRSF4, TRAF3, UNC93B1, UNC13D, TNFSF12, VPS45, ZBTB24, TNFRSF13C, TNFRSF13B, NCOR2
